Paper: PMC3829101
Source: Rummagene, which extracts columns of genes from supplementary tables. Genes are given as human symbols even where the study used another organism, and not in the table's order.

Column: 1471-2164-14-685.nxml--Gene
Caption: human or primate-specific placental imprinted genes are known so far, though interesting candidates like RB**1**  Confirmation of known human germline differentially methylated regionsHYMAI/PLAGL1IGF2R**GRB10SGCE/PEG10MESTH19/IGF2KCNQ1MEG3SNRPNPEG3NNATL3MBTLGNAS-AGNAS-BRB1INPP5F_V2MCTS2
Genes (9): SNRPN MEST GRB10 KCNQ1 NNAT PEG3 L3MBTL1 MCTS2 RB1
